Paper: PMC6887712
Source: Rummagene, which extracts columns of genes from supplementary tables. Genes are given as human symbols even where the study used another organism, and not in the table's order.

Column: ijms-20-05547.nxml--Target
Genes (9): ADAMTS7, ACAT1, PPP1R10, E2F1, EFNA3, TLR2, AKT1, ZEB1, ABCA1
